Paper: PMC9763014
Source: Rummagene, which extracts columns of genes from supplementary tables. Genes are given as human symbols even where the study used another organism, and not in the table's order.

Column: CMMM2022-8303493.pdf-7-Target
Genes (5): PPARG CASP3 MMP9 EGFR MAPK1
